Paper: PMC4301643
Source: Rummagene, which extracts columns of genes from supplementary tables. Genes are given as human symbols even where the study used another organism, and not in the table's order.

Column: pone.0116869.s003.xls-predicted_interactions-Unnamed_1
Caption: being down-regulated and some being up-regulated by the candidate miRNAs, and miR-130a in particular (**S3 Table**)  Candidate MiRNAs and their Predicted Target Genes and their Expression in Invasive (n = 17) versus Non-invasive IPMNs (n = 6), sorted by statistical significance.(XLS)  Click here for additional data file
Genes (296): ABCA1, ABCB7, ABCC5, ABHD3, ACSL1, ACVR1, ADAM12, ADAMTS18, ADCY1, ADCY2, ADGRB3, AGPAT4, AKAP1, ARHGAP1, ARHGAP12, ARID4B, ARL6IP1, ARL8B, ASXL2, ATG16L1, ATP6V1B2, ATXN1, B4GALT5, BACH2, BCL11A, BIRC6, BLCAP, BMPR2, BPTF, BTAF1, BTBD10, BTBD3, BTG1, BTN2A1, C1GALT1, C6orf62, CALM2, CAMTA1, CAND1, CAPRIN2, CASD1, CBFB, CCDC126, CCT6A, CD69, CDADC1, CEBPE, CENPO, CHCHD3, CHD5, CHD7, CHD9, CHST1, CLCN6, CLIP1, CLOCK, CMPK1, CNIH1, CNOT6, CNOT7, CNTN4, COL2A1, CPEB4, CREBBP, CRK, CSF1, CSMD1, CTSK, CUL5, CYP26B1, DCBLD2, DICER1, DIP2A, DIP2C, DLL1, DNM1L, DOCK3, DPYSL2, DYNLL2, E2F3, E2F7, EDA, EFNB2, ELK3, EMX2, ENPP5, EPB41L5, EPC2, ERBB4, ERBIN, EREG, EXOC5, FAM234A, FASTK, FBXO28, FBXO33, FOXF2, FSTL5, FZD8, G3BP2, GADD45A, GDA, GOLPH3, GOLT1B, GPATCH8, GTF2H1, HBP1, HECA, HIVEP2, HOXA1, HOXA3, HOXA5, HOXC8, HS3ST2, HS3ST3B1, ID4, IER3IP1, IER5L, IKZF4, IMPDH1, INHBB, IRS1, ITPR1, JARID2, JPH3, KBTBD8, KIAA1217, KIF16B, KIT, KLF13, KLHL20, KMT5B, KRT23, LBR, LDAF1, LIMD2, LMTK2, LRIG1, LRP12, LRP2, LRP8, LTBP1, LYSMD3, MACIR, MAFB, MAML1, MAP3K9, MAT2B, MBNL1, MDFIC, MDM4, MED12L, MEOX2, MIER1, MIER3, MIGA1, MLLT10, MMD, MMP10, MPHOSPH9, MPPED2, MRFAP1, MTF1, MTMR3, MYO1D, MYT1, NBEA, NDEL1, NHLH2, NHS, NIPA1, NME7, NOG, NPTN, NR3C2, NRP1, NUP133, OSBPL11, PAFAH1B1, PAN3, PDGFRA, PEX5L, PFKFB3, PGM2L1, PHOX2B, PIK3IP1, PIP4P2, PITPNM2, PLK2, PNPLA6, POU3F2, PPARGC1A, PPP1R12A, PRICKLE2, PRKAA1, PRKAG2, PRKD3, PRSS16, PSD, PTGES3, PTPRG, PUF60, PWWP3B, QKI, RAB30, RAB34, RAB5A, RALBP1, RAP2C, RAPGEF4, RASA1, RAVER2, RELCH, RGMA, RNF145, RNF38, ROBO1, RPS6KA5, RSBN1L, RTN1, RTN4, RXFP2, SASH1, SCN9A, SESTD1, SHANK2, SKP1, SLC24A3, SLC25A44, SLC35F3, SLC44A1, SMARCA5, SMARCD2, SMOC2, SNAP25, SNIP1, SNX2, SNX27, SNX5, SOCS5, SOX4, SPART, SPATA2, SPOPL, SPRED1, ST18, ST8SIA3, STC1, STIM2, STK33, STX6, TAF4, TEAD1, TENT5B, TESK2, TGFA, TMEM9B, TNRC6A, TOMM70, TRIB2, TRIM3, TRPS1, TSPOAP1, UBE2D1, UBE2D2, UBE2W, UBQLN1, UCP3, ULK2, USP32, USP33, USP48, USP6, VCPIP1, VLDLR, VPS37A, VPS4B, WASL, WDFY3, WDR20, WEE1, WNK3, WNT1, XPO4, YTHDF2, YWHAB, ZBTB4, ZEB2, ZFP91, ZFPM2, ZFYVE26, ZFYVE9, ZNF217, ZNF3, ZNF614, ZNF800
